Paper: PMC9560696
Source: Rummagene, which extracts columns of genes from supplementary tables. Genes are given as human symbols even where the study used another organism, and not in the table's order.

Column: main.nxml--Gene
Caption: 72 ​°C for 15 ​s. Amplicons were generated using the primer sets listed in **Table 1**  List of primers used in this studyTNF- αIL-6SDHALDHAβ-ActinAggrecanMMP1MMP3MMP2MMP10MMP13ADAMTS1ADAMTS4ADAMTS5
Genes (11): ADAMTS5 MMP10 SDHA MMP2 MMP13 ADAMTS4 MMP3 LDHA MMP1 ADAMTS1 IL6
